Source: Rummagene, which extracts columns of genes from supplementary tables. Genes are given as human symbols even where the study used another organism, and not in the table's order.

Genes (223): VPS8 NUBPL CCBE1 SLC16A7 FBXO11 SSPN NR5A2 ZNF350 SRGAP2B MARCHF4 DAB1 PLXNA4 SIK2 NTNG1 GRIA1 UBR4 KAT6B ADK JAKMIP2 SLC35F4 ARID5B GRB14 CEP162 MACROD2 SRGAP2C PARD3 MCU SLC22A15 SGMS1 OTUD7B SNAP25 NXPE1 FGF7 TBC1D5 B3GAT2 MAP4K5 FAM227B CPQ GPHN KCNN3 SYT14 CCDC175 MAL2 CCDC85A WDR49 FGF12 ANXA7 SCFD2 CRISPLD1 EEF1A1 NRG1 MAGI2 GSDMC CNTN1 TPK1 CDH13 MUC16 TAFA4 PARPBP GALNT18 SLIT3 PDE11A PRKG1 EFCAB13 SBF2 NFE2L2 MDGA2 PCDH7 WDSUB1 CNBD1 CCNY FAT3 LGR5 CTNNA3 PTPRD NPSR1 HAO2 HS6ST3 RYR3 NRP1 VCL TNFRSF21 RBFOX1 ELMO1 ERC2 DARS2 SPATA16 DPP10 GRIK3 OR5H1 KCNMA1 ROBO1 AGBL1 PRAMEF13 JMJD1C NELL2 NXPH1 CDH12 LCP2 FREM2 ANK3 RPS6KC1 NSMCE2 PARD3B GTF2IRD1 SYT2 XYLT1 ULK4 EPHA6 KMT2C KCNH1 PCSK2 PPP2R2B PHF20L1 RPA3 G2E3 NNT UGT3A1 IMMT SLC38A6 BICC1 ABCA9 MYLK NPAS3 ANO10 GMDS CACNA2D3 RTN1 ZNG1B ACSL1 SCN1A COLQ KCND2 TAFA1 LAMA2 P4HA1 CNIH1 CSMD3 ABTB3 OLFM2 LRRC9 RGPD1 TOP6BL NELL1 ADCY8 CLSTN2 LYPLAL1 RIDA HLF MMP16 SAMD8 RNF150 LIN9 SLAMF1 CSPP1 DHRSX TGFA NKAIN3 ADGRB3 PTK2 SFMBT2 CNTNAP3 PTPRR ADNP MLIP CNTN4 TIMD4 KCTD16 NEB SLC10A7 CDKAL1 PHACTR1 KCNK9 ADGRG7 PI15 COL14A1 CFTR BABAM2 USH2A OPCML PCDH15 RIMS2 KCNB2 DNM3 DGKB DDHD1 PCNX1 AGT OR8K3 CADPS2 WASHC2C NOTCH2 SOCS4 DSE LDB2 CEP170 SLC26A7 HIF1A NCOA2 FUT8 ANKRD30A PTPRG PRDM14 PPP3CB FHIT ABCC3 PRKAR2B IL1RAP SRGAP3 PTPN14 HHAT MYRIP SRPK2 GHR ICAM3 PTN FBLN5 SNRPN AUTS2 FER1L6 CLASP2 FAM149B1 NLGN1
Column: pone.0047366.s002.doc-0-Candidate_Gene_ID
Caption: were used to reduce the number of candidate target genes to 286 (listed in **Table S1**)  The top 286 ChIP-Seq identified GBX2 targets. The top 286 genes targeted by GBX2 in human PC-3 cells based on ChIP-Seq fragments aligned to the hg18 build of the human genome on the UCSC Human Genome Browser. The top 286 GBX2 target genes are organized by the P values.(DOC)  Click here for additional data file

Paper: PMC3493575
